Paper: PMC12457654
Source: Rummagene, which extracts columns of genes from supplementary tables. Genes are given as human symbols even where the study used another organism, and not in the table's order.

Column: 41467_2025_63395_MOESM45_ESM.xlsx-Supplementary_Data_43-Unnamed_5
Genes (36): SMG6, PKDCC, GRB10, PTX4, SOX9, ZBTB40, CPN1, SOX6, USF3, RERE, SCYL1, ARHGAP1, RPS6KA5, XKR9, RSPH14, MEF2C, TMEM263, SALL1, DNM3, FUBP3, ANAPC1, COL11A1, SLC25A13, CTNNB1, PKIA, SOST, EN1, RSPO3, MIMS1, FOXL1, NTAN1, KLHL42, CDKAL1, MARK3, HROB, ABCF2
